Paper: PMC11591094
Gene lists read by software from the paper's tables and supplementary files (Rummagene). Names were converted to human gene symbols, whatever the organism studied; row order is not kept.

Column: animals-14-03291.nxml-Table_2-Unnamed_0
Genes (27): ACACA ACOX1 ACTB AGPAT1 AGPAT2 AGPAT3 AGPAT4 AGPAT5 AKT2 COX4I1 ELOVL1 ELOVL2 ELOVL3 ELOVL4 ELOVL5 ELOVL6 ELOVL7 EPHX2 FADD FASN GAPDH HPRT1 LEP LPL PTGS1 PTGS2 SCD

Column: animals-14-03291.nxml-Table_4-Unnamed_0
Genes (24): ACACA ACOX1 AGPAT1 AGPAT2 AGPAT3 AGPAT4 AGPAT5 AKT2 COX4I1 ELOVL1 ELOVL2 ELOVL3 ELOVL4 ELOVL5 ELOVL6 ELOVL7 EPHX2 FADD FASN LEP LPL PTGS1 PTGS2 SCD
